Paper: PMC10185548 (part 2 of 3)
Gene lists read by software from the paper's tables and supplementary files (Rummagene). Names were converted to human gene symbols, whatever the organism studied; row order is not kept.

Column: 42003_2023_4791_MOESM14_ESM.xlsx-Microglial-HGNCID
Caption: First, multi-gene biomarkers derived from various scRNAseq studies in control human brains54–58 (Supplementary Data **12**)  Supplementary Data 12
Genes (395): ABCA9, ABCC3, ABHD15, ADA, ADAM33, ADCY7, ADRB2, AGO4, AHR, AIF1, AIM2, ALOX5, ALOX5AP, AMDHD2, ANGPTL7, AP1B1, APAF1, APOBEC1, ARHGAP11A, ARHGAP17, ARHGAP19, ARHGAP30, ARHGAP4, ARRB2, ARSB, B2M, BATF, BATF3, BCL2A1, BID, BIN2, BLNK, BLVRA, BLVRB, BMP2, BSG, BTK, C19orf38, C1QA, C1QB, C1QC, C3, C3AR1, C5AR1, CAMK1, CAPN3, CASP1, CASP4, CASS4, CCDC88B, CCDC9, CCL13, CCL2, CCL24, CCL3, CCL3L3, CCL4, CCR1, CCR5, CCR7, CCRL2, CD14, CD163, CD200R1, CD300A, CD36, CD37, CD48, CD53, CD68, CD74, CD83, CD84, CD86, CEBPA, CENPF, CFP, CH25H, CLCN5, CLEC10A, CLEC4A, CLEC5A, CLEC6A, COTL1, CRADD, CREG1, CRYL1, CSF1R, CSF3R, CSK, CST3, CTSB, CTSC, CTSD, CTSS, CTSZ, CX3CR1, CXCL10, CXCL16, CXCL2, CXCL3, CYBB, CYSLTR1, CYTH4, DAB2, DAZAP2, DCLRE1C, DENND1B, DENND1C, DHDH, DHRS9, DNASE2, DOCK2, DOCK8, DRAM1, DSE, DSN1, DTX2, EBI3, EGR2, EHD1, EHD4, EML3, EPSTI1, ETHE1, EVI2B, F13A1, FAU, FBXW4, FCER1G, FCGR1A, FCGR2A, FCGR2B, FCGR3A, FERMT3, FGD2, FMO5, FNDC3A, FNIP2, FOLR2, FRRS1, FTL, GALNT12, GDF15, GDPD3, GINS2, GMFG, GNA15, GNPDA1, GNS, GPR160, GPR183, GPR34, GPR65, GPR84, GPX3, GRN, H2AC16, H2BC18, H3C7, HAVCR2, HCK, HCLS1, HEXA, HEXB, HLA-A, HLA-DQA1, HLA-DRA, HMOX1, HOOK3, HPGD, HPGDS, HPS3, HVCN1, ICAM1, IER5, IFI16, IGSF6, IKZF1, IL10RA, IL16, IL18BP, IL1A, IL1B, IL4R, INPP5D, IRAG2, IRAK4, IRF5, IRF8, ITGAM, ITGAX, ITGB2, ITSN1, JMJD1C, KDM2B, KHK, KIF2A, LAG3, LAIR1, LAPTM5, LCP2, LGALS9B, LGMN, LILRA5, LILRB3, LILRB4, LPXN, LRP6, LRRC25, LY86, LY96, LYL1, LYVE1, LYZ, MAF, MAML1, MAN1C1, MAN2B1, MAP3K14, MAPKAPK2, MASP2, MBNL1, MCFD2, MFSD1, MIDEAS, MKI67, MKNK1, MLXIPL, MOCOS, MPEG1, MPP1, MRC1, MS4A6A, MS4A7, MSR1, MTR, MYO1F, NAGPA, NCF1, NCF2, NCF4, NCKAP1L, NCOA3, NDST2, NFAM1, NFATC2, NFKBID, NFXL1, NHLRC3, NINJ1, NLRP3, NPL, NRROS, NUAK2, OLFM3, OLR1, ORAI1, OSBPL11, OSM, P2RX4, P2RX7, P2RY12, P2RY13, P2RY6, PACSIN2, PAOX, PARVG, PDE3B, PF4, PGAP6, PIK3CD, PIK3CG, PIK3R5, PKN1, PLA2G15, PLAGL2, PLAU, PLCG2, PLD4, PLEK, PLOD1, PLTP, PMF1, PMF1-BGLAP, PNRC1, POLA1, PPCDC, PRMT2IP, PTAFR, PTPN18, PTPN6, PTPRC, PXN, PYCARD, PYROXD2, RAB32, RAB39A, RAB3IL1, RAB43, RAB8B, RAC2, RAD51AP1, RBPJ, RCAN1, REL, RENBP, RGS1, RGS10, RGS2, RHOH, RILPL2, RNASEL, RNF19B, RPL35A, RRP1B, RUNX1, SASH3, SCEL, SCPEP1, SELPLG, SERPINB8, SGPL1, SGSH, SH2B2, SH2B3, SH3BP1, SHCBP1, SIRPA, SKAP2, SLA, SLAMF8, SLAMF9, SLC15A3, SLC16A6, SLC2A5, SLC37A2, SLC38A6, SLC7A7, SLC7A8, SLC9A9, SNX2, SNX5, SP110, SPI1, SPIDR, SRGAP3, SSH2, STAB1, STAG3, STK24, SUSD1, SUSD3, SYK, TAGAP, TASL, TBXAS1, TCN2, TFEC, TGFB1, TGFBI, TGFBR1, TIPE2, TLN2, TLR2, TLR7, TMCO4, TMEM106A, TMEM119, TMEM86A, TNF, TNFRSF11A, TNFRSF12A, TNFRSF1B, TOX4, TREM2, TRIM21, TSLP, TUBB6, TUFT1, TWF1, TYMS, TYROBP, UAP1L1, UGT1A3, UNC93B1, VAV1, VCAN, WDFY4, WSB1, WWP1, ZC3H12C, ZNF274, ZNF710, ZSWIM6

Column: 42003_2023_4791_MOESM14_ESM.xlsx-Neuron-Symbol
Caption: First, multi-gene biomarkers derived from various scRNAseq studies in control human brains54–58 (Supplementary Data **12**)  Supplementary Data 12
Genes (565): ABCC9, ABO, ABTB3, ACHE, ACOT11, ACOT7, ADAMTS17, ADAMTS2, ADAMTSL1, ADAR, ADCY8, ADRA2A, ADTRP, AFAP1, AGTPBP1, AHRR, AKAP7, ALG2, ALK, ANK1, ANKRD13A, ANKRD18A, ANKRD34B, ANKRD55, ANKRD6, ANXA1, AOX1, APBA1, ARAF, ARHGAP24, ARMCX2, ARMCX4, ARMH4, ARNT2, ARRB1, ARSJ, ARX, ATP10A, ATP2C2, ATP8B1, B3GAT2, B4GALT5, BAIAP2L2, BAIAP3, BCAT1, BCL11A, BCL11B, BEAN1, BEND4, BHLHE22, BLCAP, BMP3, BTBD2, C11orf52, C17orf100, C1QL1, C1QTNF4, CA11, CACNA2D2, CACNG5, CALB2, CALCB, CALY, CAMK2A, CAMK2D, CCDC141, CCDC88C, CCK, CCNH, CDC14A, CDH7, CDH9, CDO1, CDS2, CELF4, CELSR3, CHGB, CHST8, CIB2, CIDEA, CILP2, CIT, CKMT1B, CLMN, CLNK, CLRN1, CLSTN2, CLTCL1, CNR1, CNTN4, CNTN5, CNTNAP3, COBL, COL19A1, COL20A1, COL24A1, COL25A1, COL26A1, COL5A2, COL6A1, COL6A2, COPRS, COX7B, CRABP1, CREB5, CRHBP, CRIM1, CRTAC1, CTNNA3, CUL7, CX3CL1, CXADR, CXXC4, CYGB, DCAF7, DCHS2, DCN, DIRAS1, DKK3, DLAT, DLC1, DLEU7, DLX1, DLX2, DLX5, DLX6, DNAJC12, DNAJC27, DNAJC5, DNAJC6, DNM1, DNM3, DPYSL4, DPYSL5, DSP, DYNLL2, EBF3, ECE2, ECEL1, EEPD1, EGFR, EGLN3, EIF4A2, ELAPOR1, ELAVL2, ELFN1, ELMO1, ELOVL4, EMC9, EME2, EMID1, ENTPD3, EVL, EXPH5, FAIM2, FAM151B, FAM20C, FAM216A, FEZF2, FGF11, FGF18, FLOT1, FLRT3, FOXRED2, FRAS1, FREM1, FREM2, FRMD7, FSTL5, GABARAPL1, GABRA1, GABRA2, GABRB2, GABRB3, GABRG1, GABRG2, GAD1, GAD2, GALNT14, GAS2L3, GDF5, GFPT2, GFRA1, GHR, GIPC2, GLDN, GLRA2, GNAL, GNAS, GNG4, GNL1, GNL3L, GOT2, GPC1, GPR149, GPR153, GPR176, GPR3, GPR83, GREB1L, GRIA1, GRIA3, GRIA4, GRIK1, GRIK2, GRIK3, GRIN1, GRIP1, GRM2, GRM4, GRPR, HCRTR2, HDAC6, HDAC9, HEXIM2, HGF, HMGCLL1, HPCAL1, HPGD, HPSE2, HRH2, HROB, HS3ST3B1, HS3ST4, HTR2C, HTR3A, HTR5A, IFITM10, IGFBP5, IGFBPL1, IGLON5, IGSF10, IGSF3, IL1RAPL2, IMPACT, ISOC1, ITGA11, ITGA3, ITGA8, ITGB8, JAG1, KCNA3, KCNC1, KCND3, KCNH2, KCNIP1, KCNK1, KCNMB2, KCTD6, KCTD8, KIAA1217, KIT, KLHDC2, KLHL1, KLHL29, KLHL32, KMO, KRT73, LAMA2, LAMP5, LANCL3, LDOC1, LHFPL3, LHFPL5, LHX5, LHX6, LIG1, LIMK1, LIMS1, LNX1, LRMDA, LRP12, LRRC38, LRRC3B, LRRTM3, LTBP1, LUZP2, LYPD6, LYPD6B, LYSMD4, MAB21L1, MAGED2, MAGEE1, MAGI1, MAMDC2, MAP3K9, MAP7D2, MAPK8, MAPK9, MCC, MCF2, MCTP2, MDGA1, MGAT5, MGAT5B, MICU3, MID2, MME, MN1, MRAP2, MYB, MYH11, MYH13, MYO10, MYO16, MYO3B, MYPOP, NALCN, NAP1L3, NAP1L5, NEB, NECAB1, NECAB2, NELL1, NETO1, NEUROD6, NFASC, NGF, NHLH2, NKRF, NMU, NNMT, NPAS1, NPAS4, NPPC, NPTXR, NPY, NR4A2, NRIP3, NRTN, NRXN3, NTNG1, NTNG2, NUDT11, NXPH1, NXPH4, OLFM1, OLFML2B, OPCML, OPTN, OSBPL8, OVOL2, OXR1, OXTR, PAFAH1B3, PAH, PAM, PANX1, PAPPA, PAPSS2, PARM1, PCDH20, PCDH8, PCDHA6, PCDHB3, PCDHB6, PCED1B, PCLO, PCSK5, PDE9A, PDGFD, PDGFRA, PDLIM5, PDXK, PEBP1, PECAM1, PEG3, PIP5KL1, PITPNM1, PLCXD2, PLCXD3, PLD1, PLD5, PLEKHB2, PLEKHD1, PLXNA3, PM20D2, PNOC, PODXL2, POLR2M, POMGNT2, POSTN, PPIF, PPM1H, PPP1R1C, PPP1R2, PPP1R26, PREX1, PRLR, PRMT2, PRRT4, PRRX1, PTGER2, PTHLH, PTPN20, PTPRN, PTPRN2, PTPRO, PTPRU, PTTG1, PURB, PVALB, RAB3B, RAB6A, RACGAP1, RASGEF1C, RASSF3, RASSF5, RBM20, RBP4, RCSD1, RELN, RESP18, RGS12, RGS9, RHBDL1, RHOV, RIMKLB, RIN2, RNF14, RNF152, RNF182, ROBO2, RPH3AL, RPP25, RPS6KA6, RRBP1, RUFY3, RXFP1, RXFP3, RXRA, RYR3, SAMD10, SAMD14, SARM1, SCG2, SCN2A, SCN5A, SCN9A, SCTR, SDK2, SEMA3E, SEMA4G, SEMA5A, SEMA6C, SERPINE2, SETD7, SFMBT2, SFRP2, SH3RF3, SHD, SHH, SHISA8, SHISA9, SLC10A4, SLC12A7, SLC17A6, SLC1A6, SLC25A3, SLC27A2, SLC32A1, SLC35D3, SLC35G2, SLC39A6, SLC41A3, SLC5A6, SLC5A7, SLC6A11, SLC7A11, SLC7A3, SLC8A3, SLC9A6, SLC9A7, SLITRK1, SMYD1, SNAP25, SNTB1, SNTG2, SNX16, SNX31, SOCS5, SP8, SP9, SPOCK3, SST, STEAP2, STK32A, STK32B, STMN2, STX1B, SULF1, SV2A, SWAP70, SYN1, SYNDIG1L, SYNPR, SYT1, SYT10, SYT2, SYT6, TACR1, TBR1, TCERG1L, TCF4, TESC, THEMIS, THSD7A, THY1, TLE4, TLL1, TMEM130, TMEM132E, TMEM255A, TMEM53, TMEM65, TMEM91, TNFSF13B, TNNT1, TNNT2, TOX, TOX2, TOX3, TP73, TRHDE, TRIM62, TRIM67, TRPC3, TRPC5, TRPC7, TRPM4, TSHZ2, TSPAN18, TSPYL4, TTC39A, TTC39B, TXK, UBASH3B, UBFD1, UBXN2A, UNC80, USP13, USP28, USP29, VASH2, VAV2, VAV3, VGF, VIPR2, VSNL1, VSTM2A, VSTM2L, VSTM5, VWC2, WDR6, WIF1, XKR6, ZBTB16, ZFHX3, ZFP57, ZNF385A, ZNF385B, ZNF385D, ZNF618, ZNF703, ZNF804B

Column: 42003_2023_4791_MOESM14_ESM.xlsx-Neuron-EnsembleID; 42003_2023_4791_MOESM14_ESM.xlsx-Neuron-HGNCID
Caption: First, multi-gene biomarkers derived from various scRNAseq studies in control human brains54–58 (Supplementary Data **12**)  Supplementary Data 12
Genes (564): ABCC9, ABO, ABTB3, ACHE, ACOT11, ACOT7, ADAMTS17, ADAMTS2, ADAMTSL1, ADAR, ADCY8, ADRA2A, ADTRP, AFAP1, AGTPBP1, AHRR, AKAP7, ALG2, ALK, ANK1, ANKRD13A, ANKRD18A, ANKRD34B, ANKRD55, ANKRD6, ANXA1, AOX1, APBA1, ARAF, ARHGAP24, ARMCX2, ARMCX4, ARMH4, ARNT2, ARRB1, ARSJ, ARX, ATP10A, ATP2C2, ATP8B1, B3GAT2, B4GALT5, BAIAP2L2, BAIAP3, BCAT1, BCL11A, BCL11B, BEAN1, BEND4, BHLHE22, BLCAP, BMP3, BTBD2, C11orf52, C17orf100, C1QL1, C1QTNF4, CACNA2D2, CACNG5, CALB2, CALCB, CALY, CAMK2A, CAMK2D, CCDC141, CCDC88C, CCK, CCNH, CDC14A, CDH19, CDH9, CDO1, CDS2, CELF4, CELSR3, CHGB, CHST8, CIB2, CIDEA, CILP2, CIT, CKMT1B, CLMN, CLNK, CLRN1, CLSTN2, CLTCL1, CNTN4, CNTN5, CNTNAP3, COBL, COL19A1, COL20A1, COL24A1, COL25A1, COL26A1, COL5A2, COL6A1, COL6A2, COPRS, COX7B, CRABP1, CREB5, CRHBP, CRIM1, CRTAC1, CTNNA3, CUL7, CX3CL1, CXADR, CXXC4, CYGB, DCAF7, DCHS2, DCN, DIRAS1, DKK3, DLAT, DLEU7, DLX1, DLX2, DLX5, DLX6, DNAJC12, DNAJC27, DNAJC5, DNAJC6, DNM1, DNM3, DPYSL4, DPYSL5, DSP, DYNLL1, DYNLL2, EBF3, ECE2, ECEL1, EEPD1, EGFR, EGLN3, EIF4A2, ELAPOR1, ELAVL2, ELFN1, ELMO1, ELOVL4, EMC9, EME2, EMID1, ENTPD3, EVL, EXPH5, FAIM2, FAM151B, FAM20C, FAM216A, FEZF2, FGF11, FGF18, FLOT1, FLRT3, FOXRED2, FRAS1, FREM1, FREM2, FRMD7, FSTL5, GABARAPL1, GABRA1, GABRA2, GABRB2, GABRB3, GABRG1, GABRG2, GAD1, GAD2, GALNT14, GAS2L3, GDF5, GFPT2, GFRA1, GHR, GIPC2, GKN1, GLDN, GLRA2, GNAL, GNAS, GNG4, GNL1, GNL3L, GOT2, GPC1, GPR149, GPR153, GPR176, GPR3, GPR83, GREB1L, GRIA1, GRIA3, GRIA4, GRIK1, GRIK3, GRIK5, GRIN1, GRM2, GRM4, GRPR, HCRTR2, HDAC6, HDAC9, HEXIM2, HMGCLL1, HPCAL1, HPGD, HPSE2, HRH2, HROB, HS3ST3B1, HS3ST4, HTR2C, HTR3A, HTR5A, IFITM10, IGFBP5, IGFBPL1, IGLON5, IGSF10, IGSF3, IL1RAPL2, IMPACT, ISOC1, ITGA11, ITGA3, ITGA8, ITGB8, JAG1, KCNA3, KCNC1, KCND3, KCNH2, KCNIP1, KCNK1, KCNMB3, KCTD6, KCTD8, KIAA1217, KIT, KLHDC2, KLHL1, KLHL29, KLHL32, KMO, KRT73, LAMA2, LAMP5, LANCL3, LDOC1, LHFPL3, LHFPL5, LHX5, LHX6, LIMK1, LIMS1, LNX1, LRIG1, LRMDA, LRP12, LRRC38, LRRC3B, LRRTM3, LTBP1, LUZP2, LYPD6, LYPD6B, LYSMD4, MAB21L1, MAGED2, MAGEE1, MAGI1, MAMDC2, MAP3K9, MAP7D2, MAPK8, MAPK9, MARCHF9, MCC, MCF2, MCTP2, MDGA1, MGAT5, MGAT5B, MICU3, MID2, MME, MN1, MRAP2, MYB, MYH11, MYH13, MYO10, MYO16, MYO3B, MYPOP, NALCN, NAP1L3, NAP1L5, NCOA2, NEB, NECAB1, NECAB2, NELL1, NETO1, NEUROD6, NFASC, NGF, NHLH2, NKRF, NMU, NNMT, NPAS1, NPAS4, NPPC, NPTXR, NPY, NR4A2, NRIP3, NRTN, NRXN3, NTNG2, NUDT11, NXPH1, NXPH4, OLFM1, OLFML2B, OPCML, OPTN, OSBPL8, OVOL2, OXR1, OXTR, PAFAH1B3, PAH, PAM, PANX1, PAPPA, PAPSS2, PARM1, PCDH20, PCDH8, PCDHA4, PCDHA6, PCDHB3, PCDHB6, PCED1B, PCLO, PCSK5, PDE9A, PDGFD, PDGFRA, PDLIM5, PDXK, PEBP1, PECAM1, PEG3, PIP5KL1, PITPNM1, PLCXD2, PLCXD3, PLD5, PLEKHB2, PLEKHD1, PLXNA3, PM20D2, PNOC, PODXL2, POLR2M, POMGNT2, POSTN, PPIF, PPM1H, PPP1R1C, PPP1R2, PPP1R26, PREX1, PRKCSH, PRLR, PRMT2, PRRT4, PRRX1, PTGER2, PTHLH, PTPN20, PTPRN, PTPRN2, PTPRU, PTTG1, PURB, PVALB, RAB3B, RAB6A, RACGAP1, RASGEF1C, RASSF3, RASSF5, RBM20, RBP4, RCSD1, RELN, RESP18, RGS12, RGS9BP, RHBDL1, RHOV, RIMKLB, RIN2, RNF14, RNF152, RNF182, ROBO2, RPH3AL, RPP25, RPS6KA6, RRBP1, RUFY3, RXFP1, RXFP3, RXRA, RYR3, SAMD10, SAMD14, SARM1, SCG2, SCN2A, SCN5A, SCN9A, SCTR, SDK2, SEMA3E, SEMA4G, SEMA5A, SEMA6C, SERPINE2, SETD7, SFMBT2, SFRP2, SH3RF3, SHD, SHH, SHISA8, SHISA9, SLC10A4, SLC12A7, SLC17A6, SLC1A6, SLC25A3, SLC27A2, SLC32A1, SLC35D3, SLC35G2, SLC39A6, SLC41A3, SLC5A6, SLC5A7, SLC6A11, SLC7A11, SLC7A3, SLC8A3, SLC9A6, SLC9A7, SLITRK1, SMYD1, SNAP25, SNTB1, SNTG2, SNX16, SNX31, SOCS5, SOS1, SP8, SP9, SPOCK3, SST, STEAP2, STK32A, STK32B, STMN2, STX1B, SULF1, SV2A, SWAP70, SYN1, SYNDIG1L, SYNPR, SYT1, SYT10, SYT2, SYT6, TACR1, TBR1, TCERG1L, TCF7L2, TESC, THEMIS, THSD7A, THY1, TLE4, TLL1, TMEM130, TMEM132E, TMEM255A, TMEM53, TMEM65, TMEM91, TNFSF13B, TNNT1, TNNT2, TOX, TOX2, TOX3, TP73, TRHDE, TRIM62, TRIM67, TRPC3, TRPC5, TRPM2, TRPM4, TSHZ2, TSPAN18, TSPYL4, TTC39A, TTC39B, TXK, UBASH3B, UBFD1, UBXN2A, UNC80, USP13, USP28, USP29, VASH2, VAV2, VAV3, VGF, VIPR2, VSNL1, VSTM2A, VSTM2L, VSTM5, VWC2, WDR6, WIF1, XKR6, ZBTB16, ZFHX3, ZFP57, ZNF385A, ZNF385B, ZNF385D, ZNF618, ZNF703, ZNF804B

Column: 42003_2023_4791_MOESM14_ESM.xlsx-Oligodendrocyte-Symbol
Caption: First, multi-gene biomarkers derived from various scRNAseq studies in control human brains54–58 (Supplementary Data **12**)  Supplementary Data 12
Genes (518): AAMDC, ABCA2, ABCA8, ABL1, ABTB2, ACAT2, ACY3, ADAMTS4, ADAP1, ADH5, ADI1, ADO, ADORA1, ADSS1, AGPAT4, ALDH9A1, ANGPT4, ANKRD13A, ANKRD28, ANLN, ANO10, ANO4, AP3M1, AP5Z1, APLP1, APOD, ARFGAP3, ARHGAP23, ARHGEF10, ARL2, ARRDC3, ARSG, ASAH2, ASPA, ATAT1, ATP10B, ATP11A, ATP1B3, ATRN, B3GALT5, B3GNT9, BARX2, BCAP31, BET1, BFSP2, BMP4, BPGM, BTBD16, BTC, C10orf90, C1QL1, C1QL3, C1orf116, C21orf91, CA2, CACNA2D4, CACNG4, CALCRL, CAPN3, CARHSP1, CARNS1, CASR, CATSPER2, CCDC28B, CCNYL1, CCP110, CDC37L1, CDC42EP2, CDK18, CDO1, CDR2L, CDV3, CENPQ, CEP72, CEP97, CERCAM, CERS2, CFL2, CHADL, CHDH, CHGA, CHMP1B, CHN2, CHRNA4, CHST3, CILK1, CLDN11, CLGN, CNDP1, CNKSR3, CNP, CNTN2, COL11A2, COL1A2, COMMD9, CPD, CPOX, CREB3L2, CRYAB, CSPG4, CTPS1, CYB5R2, CYFIP2, CYP3A7, DAAM2, DBNDD2, DCN, DCPS, DDIT4, DDR1, DDRGK1, DEGS1, DEPDC1B, DESI1, DHCR24, DIABLO, DIP2A, DIXDC1, DLK2, DLL3, DLX2, DNAAF9, DNAJB2, DNAJC24, DPY19L1, DPYD, DSCAM, DUSP15, EBP, EEF1D, EEIG1, EFCAB14, EFHD1, EFNB3, ELFN2, ELOVL1, ELOVL6, EMID1, EML1, EN2, ENDOD1, ENOPH1, ENPP2, ENPP4, ENPP6, EPHB1, EPN2, ERBB3, ERF, ERMN, ERMP1, FA2H, FADS6, FAH, FAM222A, FAM3C, FBXO32, FBXO7, FDPS, FEZ1, FGD3, FHDC1, FIGN, FMNL2, FNBP1, FNTA, FOLH1, FOXN2, FRMD8, FTH1, FYN, GABRA3, GAL3ST1, GALNT6, GAMT, GFRA1, GHDC, GJB1, GJC2, GJC3, GLOD4, GLRB, GNA12, GNG7, GNG8, GOLGA7, GP1BB, GPC5, GPD1, GPR155, GPR17, GPR37, GPR62, GPRC5B, GRB14, GRHPR, GRIA3, GRIA4, GRIK2, GRIK3, GRIK4, GRIN3A, GRM3, GSN, GSS, GSTP1, GSX1, GYG1, H2BC14, HACL2, HAPLN2, HAUS3, HAUS5, HCN2, HHIP, HINT3, HIP1R, HIPK2, HMGCS1, HS3ST1, HSD17B10, HSD17B12, HSD17B7, IGSF21, IL12RB1, IL1RAP, IL23A, INF2, INSC, ITGAD, ITGAV, ITGB4, JOSD2, KAT2B, KCNA1, KCNH8, KCNK1, KCTD13, KIAA0930, KIF13A, KIF13B, KIF19, KIF5A, KLHL2, KLK6, KNDC1, KRCC1, LCORL, LDAF1, LGI3, LHFPL3, LIMCH1, LIMS2, LMF1, LMTK1, LNX1, LPAR1, LSM5, LSS, LY6G6F, LYPD1, LYPD6, LZTS2, MAG, MAL, MAP6D1, MAP7, MAPK3, MATN4, MBP, MEGF11, METRN, MICAL3, MICALL1, MMP15, MOBP, MOG, MON2, MPC1, MPST, MTM1, MTMR10, MVK, MYRF, MYT1, NCALD, NDRG1, NEK3, NFASC, NFE2L3, NINJ2, NIPA1, NIPAL4, NIPSNAP3A, NKAIN1, NKAIN2, NKX6-2, NMRAL1, NOL3, NPB, NPSR1, NPTX2, NT5E, NUDT1, NXPH1, OLFM2, OLIG1, OLIG2, OMG, OPALIN, OPRL1, OTUD7B, P4HB, PABIR2, PACS2, PALS1, PAPSS1, PARD3, PCBP4, PCDH15, PCDH9, PCYT2, PDE4B, PDGFRA, PDLIM2, PEDS1, PEX2, PFKFB3, PHC1, PHLDA3, PHLPP1, PID1, PIGA, PIGZ, PIK3C2B, PIK3R3, PKD2L1, PLCL1, PLEKHA1, PLEKHB1, PLEKHF1, PLEKHH1, PLLP, PLP1, PLXNB3, PMVK, PNLIP, POLR3E, POP4, PPP1R14A, PPP1R16B, PPP2R3A, PRIM2, PRIMA1, PRKCZ, PROB1, PRR18, PTCH1, PTGDS, PTPDC1, PTPRE, PXMP4, QDPR, QPCT, RAB33A, RAB33B, RAB37, RALGDS, RAP1A, RAP2A, RASGRF1, RBPJL, RCBTB1, RDH11, RDX, RFTN1, RFXANK, RHOU, RHPN2, RLBP1, RNASE1, RNF122, RNF13, RNF135, RNF141, RNF43, RNF7, RNLS, RPRM, RRAS2, RTKN, RTKN2, S1PR5, SACK1D, SAMD4B, SAPCD2, SASS6, SBDS, SC5D, SCARB2, SCCPDH, SCRG1, SDC3, SEC11C, SEC14L5, SECISBP2L, SEMA3D, SEMA4D, SEMA5A, SEPTIN7, SEPTIN8, SERINC5, SERPIND1, SGK2, SH3GL3, SHC4, SIRT2, SLAIN1, SLC12A2, SLC22A23, SLC25A10, SLC25A38, SLC44A1, SLC45A3, SLC48A1, SLC5A11, SLCO3A1, SLITRK1, SLPI, SMAD7, SMCO3, SMOC1, SNX15, SOX10, SOX3, SOX6, SOX8, SP7, SPECC1, SPMAP1, SPON1, SPTLC1, SRD5A1, SRPK3, SSH3, SSTR1, ST18, STMN4, STRN, TAF13, TALDO1, TBC1D9B, TCEANC, TESK2, TF, TFEB, THBS3, TIMP4, TJAP1, TLCD3A, TLL2, TM7SF3, TMCC2, TMCC3, TMEFF1, TMEFF2, TMEM108, TMEM117, TMEM125, TMEM141, TMEM144, TMEM151A, TMEM163, TMEM179, TMEM278, TMEM81, TMPRSS5, TNFAIP6, TNNI1, TNR, TNS3, TP53INP2, TPD52, TPPP3, TPRN, TRADD, TRAK2, TRIM13, TRIM36, TRIM59, TSPAN2, TUBB4A, TULP4, TXNDC16, TXNDC17, UGDH, UGT8, USP6NL, UST, VANGL2, VCAN, VMP1, WFIKKN2, WIPI1, WLS, WNK1, WNT3, WRAP53, YIF1A, YPEL2, YWHAQ, ZDHHC12, ZDHHC20, ZDHHC9, ZFP14, ZNF276, ZNF488, ZSCAN29

Column: 42003_2023_4791_MOESM14_ESM.xlsx-Oligodendrocyte-EnsembleID
Caption: First, multi-gene biomarkers derived from various scRNAseq studies in control human brains54–58 (Supplementary Data **12**)  Supplementary Data 12
Genes (516): AAMDC, ABCA2, ABCA8, ABL1, ABTB2, ACY3, ADAMTS4, ADAP1, ADH5, ADI1, ADO, ADORA1, ADSS1, AGPAT4, ALDH9A1, ANGPT4, ANKRD13A, ANKRD28, ANLN, ANO10, ANO4, AP3M1, AP5Z1, APLP1, APOD, ARFGAP3, ARHGAP23, ARHGEF10, ARL2, ARRDC3, ARSG, ASAH2, ASPA, ATAT1, ATP10B, ATP11A, ATP1B3, ATRN, B3GALT5, B3GNT9, BARX2, BCAP31, BET1, BFSP2, BMP4, BPGM, BTBD16, BTC, C10orf90, C1QL1, C1QL3, C1orf116, C21orf91, CA2, CACNA2D4, CACNG4, CALCRL, CAPN3, CARHSP1, CARNS1, CASR, CATSPER2, CCDC28B, CCNYL1, CCP110, CDC37L1, CDC42EP2, CDK18, CDO1, CDR2L, CDV3, CENPQ, CEP72, CEP97, CERCAM, CERS2, CFL2, CHADL, CHDH, CHGA, CHMP1B, CHRNA4, CHST3, CILK1, CLDN11, CLGN, CNDP1, CNKSR3, CNTN2, COL11A2, COL1A2, COMMD9, CPOX, CREB3L2, CRYAB, CSPG4, CTPS1, CYB5R2, CYFIP2, CYP3A7, DAAM2, DBNDD2, DCN, DCPS, DDIT4, DDR1, DDRGK1, DEGS1, DEPDC1B, DESI1, DHCR24, DIABLO, DIP2A, DIXDC1, DLK2, DLL3, DLX2, DNAAF9, DNAJB2, DNAJC24, DPY19L1, DPYD, DSCAM, DUSP15, EEF1D, EEIG1, EFCAB14, EFHD1, EFNB3, ELFN2, ELOVL1, ELOVL6, EMID1, EML1, EN2, ENDOD1, ENOPH1, ENPP2, ENPP4, ENPP6, EPHB1, EPN2, ERBB3, ERMN, ERMP1, ETF1, FA2H, FADS6, FAM222A, FAM3C, FANCA, FBXO32, FBXO7, FDPS, FGD3, FHDC1, FIGN, FMNL2, FNBP1, FNTA, FOLH1, FOXN2, FRMD8, FTH1, FYN, GABRA3, GAL3ST1, GALNT6, GAMT, GFRA1, GHDC, GJB1, GJC2, GJC3, GLOD4, GLRB, GNA12, GNG7, GNG8, GOLGA7, GP1BB, GPC5, GPD1, GPR155, GPR17, GPR37, GPR62, GPRC5B, GRB14, GRHPR, GRIA3, GRIA4, GRIK3, GRIK4, GRIK5, GRIN3A, GRM3, GSN, GSTP1, GSX1, GYG1, H2BC14, H2BC7, HACL2, HAPLN2, HAUS3, HAUS5, HCN2, HHIP, HINT3, HIP1R, HIPK2, HMGCS1, HOMER2, HS3ST1, HSD17B10, HSD17B12, IGSF21, IL12RB1, IL1RAP, IL23A, INF2, INSC, ITGAD, ITGAV, ITGB4, JOSD2, KAT2B, KCNA1, KCNH8, KCNK1, KCTD13, KIAA0930, KIF13A, KIF13B, KIF19, KIF5A, KLHL2, KLK6, KNDC1, KRCC1, LCORL, LDAF1, LGI3, LHFPL3, LIMCH1, LIMS2, LMF1, LMTK1, LNX1, LPAR1, LSM5, LSS, LY6G6F, LYPD1, LYPD6, LZTS1, LZTS2, MAG, MAP6D1, MAP7, MAPK3, MARCHF8, MATN4, MEGF11, METRN, MICAL3, MICALL1, MMP15, MOBP, MOG, MON2, MPC1, MPST, MRTFA, MTM1, MTMR10, MVK, MYRF, NCALD, NDRG1, NEK3, NFASC, NFE2L3, NINJ2, NIPA1, NIPAL4, NIPSNAP3A, NKAIN1, NKAIN2, NKX6-2, NMRAL1, NPB, NPPC, NPSR1, NPTX2, NT5E, NUDT1, NXPH1, OLIG1, OLIG2, OMG, OPALIN, OPRL1, OTUD7B, P4HB, PABIR2, PACS2, PALS1, PAPSS1, PARD3, PCBP4, PCDH15, PCDH9, PCYT2, PDE4B, PDGFRA, PDLIM2, PEDS1, PEX2, PFKFB3, PHC1, PHLDA3, PHLPP1, PID1, PIGA, PIGZ, PIK3C2B, PIK3R3, PKD2L1, PKMYT1, PLCL1, PLEKHA1, PLEKHB1, PLEKHF1, PLEKHH1, PLLP, PLP1, PLXNB3, PMVK, PNLIP, POLR3E, POP4, PPP1R14A, PPP1R16B, PPP2R3A, PRG2, PRIM2, PRIMA1, PRKCZ, PRNP, PROB1, PRR18, PTCH1, PTGDS, PTPDC1, PTPRE, PXMP4, QDPR, QPCT, RAB33A, RAB33B, RAB37, RALGDS, RAP1A, RAP2A, RASGRF1, RBPJL, RCBTB1, RDH11, RDX, RFTN1, RFXANK, RHOU, RHPN2, RLBP1, RNASE1, RNF122, RNF13, RNF135, RNF141, RNF43, RNF7, RNLS, RPRM, RRAS2, RTKN, RTKN2, S1PR5, SACK1D, SAMD4B, SAPCD2, SASS6, SBDS, SC5D, SCARB2, SCCPDH, SCRG1, SDC3, SEC11C, SEC14L5, SECISBP2L, SEMA3D, SEMA4D, SEMA5A, SEPTIN7, SEPTIN8, SERINC5, SERPIND1, SGK3, SH3D19, SH3GL3, SHC4, SIRT2, SLAIN1, SLC12A2, SLC22A23, SLC25A10, SLC25A38, SLC44A1, SLC45A3, SLC48A1, SLC5A11, SLCO3A1, SLITRK1, SLPI, SMAD7, SMCO3, SMOC1, SNX15, SOAT2, SOX10, SOX3, SOX6, SOX8, SP7, SPECC1, SPMAP1, SPON1, SPTLC1, SRD5A1, SRPK3, SSH3, SSTR1, ST18, STMN4, STRN, TAF13, TALDO1, TBC1D9B, TCEANC, TESK2, TF, TFEB, THBS3, TIMP4, TJAP1, TLCD3A, TLL2, TM7SF3, TMCC2, TMCC3, TMEFF1, TMEFF2, TMEM108, TMEM117, TMEM125, TMEM141, TMEM144, TMEM151A, TMEM163, TMEM179, TMEM278, TMEM81, TMPRSS5, TNFAIP6, TNNI1, TNR, TNS3, TP53INP2, TPD52, TPPP3, TPRN, TRADD, TRAK2, TRIM13, TRIM36, TRIM59, TSPAN2, TUBB4A, TULP4, TXNDC16, TXNDC17, UGDH, UGT8, USP6NL, UST, VANGL2, VCAN, VMP1, WFIKKN2, WIPI1, WLS, WNK1, WNT3, WRAP53, YIF1A, YPEL2, YWHAQ, ZDHHC12, ZDHHC20, ZDHHC9, ZFP14, ZNF276, ZNF488, ZSCAN29

Column: 42003_2023_4791_MOESM14_ESM.xlsx-Oligodendrocyte-HGNCID
Caption: First, multi-gene biomarkers derived from various scRNAseq studies in control human brains54–58 (Supplementary Data **12**)  Supplementary Data 12
Genes (519): AAMDC, ABCA2, ABCA8, ABL1, ABTB2, ACY3, ADAMTS4, ADAP1, ADH5, ADI1, ADO, ADORA1, ADSS1, AGPAT4, ALDH9A1, ANGPT4, ANKRD13A, ANKRD28, ANLN, ANO10, ANO4, AP3M1, AP5Z1, APLP1, APOD, ARFGAP3, ARHGAP23, ARHGEF10, ARL2, ARRDC3, ARSG, ASAH2, ASPA, ATAT1, ATP10B, ATP11A, ATP1B3, ATRN, B3GALT5, B3GNT9, BARX2, BCAP31, BET1, BFSP2, BMP4, BPGM, BTBD16, BTC, C10orf90, C1QL1, C1QL3, C1orf116, C21orf91, CA2, CACNA2D4, CACNG4, CALCRL, CAPN3, CARHSP1, CARNS1, CASR, CATSPER2, CCDC28B, CCNYL1, CCP110, CDC37L1, CDC42EP2, CDK18, CDO1, CDR2L, CDV3, CENPQ, CEP72, CEP97, CERCAM, CERS2, CFL2, CHADL, CHDH, CHGA, CHMP1B, CHN2, CHRNA4, CHST3, CILK1, CLDN11, CLGN, CNDP1, CNKSR3, CNTN2, COL11A2, COL1A2, COMMD9, CPOX, CREB3L2, CRYAB, CSPG4, CTPS1, CYB5R2, CYFIP2, CYP3A7, DAAM2, DBNDD2, DCN, DCPS, DDIT4, DDR1, DDRGK1, DEGS1, DEPDC1B, DESI1, DHCR24, DIABLO, DIP2A, DIXDC1, DLK2, DLL3, DLX2, DNAAF9, DNAJB2, DNAJC24, DPY19L1, DPYD, DSCAM, DUSP15, EEF1D, EEIG1, EFCAB14, EFHD1, EFNB3, ELFN2, ELOVL1, ELOVL6, EMID1, EML1, EN2, ENDOD1, ENOPH1, ENPP2, ENPP4, ENPP6, EPHB1, EPN2, ERBB3, ERMN, ERMP1, ETF1, FA2H, FADS6, FAM222A, FAM3C, FANCA, FBXO32, FBXO7, FDPS, FGD3, FHDC1, FIGN, FMNL2, FNBP1, FNTA, FOLH1, FOXN2, FRMD8, FTH1, FYN, GABRA3, GAL3ST1, GALNT6, GAMT, GFRA1, GHDC, GJB1, GJC2, GJC3, GLOD4, GLRB, GNA12, GNG7, GNG8, GOLGA7, GP1BB, GPC5, GPD1, GPR155, GPR17, GPR37, GPR62, GPRC5B, GRB14, GRHPR, GRIA3, GRIA4, GRIK3, GRIK4, GRIK5, GRIN3A, GRM3, GSN, GSTP1, GSX1, GYG1, H2BC14, H2BC7, HACL2, HAPLN2, HAUS3, HAUS5, HCN2, HHIP, HINT3, HIP1R, HIPK2, HMGCS1, HOMER2, HS3ST1, HSD17B10, HSD17B12, IGSF21, IL12RB1, IL1RAP, IL23A, INF2, INSC, ITGAD, ITGAV, ITGB4, JOSD2, KAT2B, KCNA1, KCNH8, KCNK1, KCTD13, KIAA0930, KIF13A, KIF13B, KIF19, KIF5A, KLHL2, KLK6, KNDC1, KRCC1, LCORL, LDAF1, LGI3, LHFPL3, LIMCH1, LIMS2, LMF1, LMTK1, LNX1, LPAR1, LSM5, LSS, LY6G6F, LYPD1, LYPD6, LZTS1, LZTS2, MAG, MAP6D1, MAP7, MAPK3, MARCHF8, MATN4, MEGF11, METRN, MICAL3, MICALL1, MMP15, MOBP, MOG, MON2, MPC1, MPST, MRTFA, MTM1, MTMR10, MVK, MYRF, NCALD, NDRG1, NEK3, NFASC, NFE2L3, NINJ2, NIPA1, NIPAL4, NIPSNAP3A, NKAIN1, NKAIN2, NKX6-2, NMRAL1, NOL3, NPB, NPPC, NPSR1, NPTX2, NT5E, NUDT1, NXPH1, OLFM2, OLIG1, OLIG2, OMG, OPALIN, OPRL1, OTUD7B, P4HB, PABIR2, PACS2, PALS1, PAPSS1, PARD3, PCBP4, PCDH15, PCDH9, PCYT2, PDE4B, PDGFRA, PDLIM2, PEDS1, PEX2, PFKFB3, PHC1, PHLDA3, PHLPP1, PID1, PIGA, PIGZ, PIK3C2B, PIK3R3, PKD2L1, PKMYT1, PLCL1, PLEKHA1, PLEKHB1, PLEKHF1, PLEKHH1, PLLP, PLP1, PLXNB3, PMVK, PNLIP, POLR3E, POP4, PPP1R14A, PPP1R16B, PPP2R3A, PRG2, PRIM2, PRIMA1, PRKCZ, PRNP, PROB1, PRR18, PTCH1, PTGDS, PTPDC1, PTPRE, PXMP4, QDPR, QPCT, RAB33A, RAB33B, RAB37, RALGDS, RAP1A, RAP2A, RASGRF1, RBPJL, RCBTB1, RDH11, RDX, RFTN1, RFXANK, RHOU, RHPN2, RLBP1, RNASE1, RNF122, RNF13, RNF135, RNF141, RNF43, RNF7, RNLS, RPRM, RRAS2, RTKN, RTKN2, S1PR5, SACK1D, SAMD4B, SAPCD2, SASS6, SBDS, SC5D, SCARB2, SCCPDH, SCRG1, SDC3, SEC11C, SEC14L5, SECISBP2L, SEMA3D, SEMA4D, SEMA5A, SEPTIN7, SEPTIN8, SERINC5, SERPIND1, SGK3, SH3D19, SH3GL3, SHC4, SIRT2, SLAIN1, SLC12A2, SLC22A23, SLC25A10, SLC25A38, SLC44A1, SLC45A3, SLC48A1, SLC5A11, SLCO3A1, SLITRK1, SLPI, SMAD7, SMCO3, SMOC1, SNX15, SOAT2, SOX10, SOX3, SOX6, SOX8, SP7, SPECC1, SPMAP1, SPON1, SPTLC1, SRD5A1, SRPK3, SSH3, SSTR1, ST18, STMN4, STRN, TAF13, TALDO1, TBC1D9B, TCEANC, TESK2, TF, TFEB, THBS3, TIMP4, TJAP1, TLCD3A, TLL2, TM7SF3, TMCC2, TMCC3, TMEFF1, TMEFF2, TMEM108, TMEM117, TMEM125, TMEM141, TMEM144, TMEM151A, TMEM163, TMEM179, TMEM278, TMEM81, TMPRSS5, TNFAIP6, TNNI1, TNR, TNS3, TP53INP2, TPD52, TPPP3, TPRN, TRADD, TRAK2, TRIM13, TRIM36, TRIM59, TSPAN2, TUBB4A, TULP4, TXNDC16, TXNDC17, UGDH, UGT8, USP6NL, UST, VANGL2, VCAN, VMP1, WFIKKN2, WIPI1, WLS, WNK1, WNT3, WRAP53, YIF1A, YPEL2, YWHAQ, ZDHHC12, ZDHHC20, ZDHHC9, ZFP14, ZNF276, ZNF488, ZSCAN29
